Paper: PMC6880770
Source: Rummagene, which extracts columns of genes from supplementary tables. Genes are given as human symbols even where the study used another organism, and not in the table's order.

Column: fimmu-10-02612.nxml--Autoimmune_diseases
Caption: In addition, as shown in **Table 4B**  Proadipogenic transcription factors C/EBPa and PPARg promote the expression of M1 macrophage markers, C/EBPa and C/EBPb inhibit the expressions of M2 macrophage markers, and higher expressions of Mhb, Mhem, and HA-mac subtype markers in adipose tissues may result from stimulation in adipose tissue environments rather than that in adipogenesisGEO IDComparisionIL1BTNFIL6CXCL11CXCL10CXCL9IL23AIL12AIL12BARG2MRC1CD163STAB1CCL18CD200R1F13A1IL1RNARG1PDE4DIPChil4Chil3RetnlaIL10MMP7S100A8HMOX1NFE2L2TXNRD1SRXN1HLA-DRB1HLA-DRAUpDown
Genes (41): AKT1, ATF1, BATF3, CEBPD, CKLF, CREB1, E2F3, ETS2, FOXN3, FOXO3, HBP1, HEY1, HIF1A, HIVEP1, HMGA1, IRF3, JUNB, KLF4, MAPK1, MELTF, MXD4, NFE2, NFKB1, NFKB2, NFX1, NME1, NR1H2, NR1H3, NR3C1, PPARD, PPARG, PWWP3A, RELA, RIT1, SMAD4, STAT1, STAT2, STAT3, STAT4, ZNF148, ZNF281

Column: fimmu-10-02612.nxml--GEO_ID
Genes (18): AKT1, ATF1, HIF1A, IRF3, KLF4, MAPK1, NFE2, NFKB1, NFKB2, NR1H2, NR1H3, NR3C1, PPARD, PPARG, RELA, STAT1, STAT2, STAT3

Column: fimmu-10-02612.nxml--Unnamed_1
Genes (28): ARG1, ARG2, CCL18, CD163, CD200R1, CXCL10, CXCL11, CXCL9, F13A1, HLA-DRA, HLA-DRB1, HMOX1, IL10, IL12A, IL12B, IL1B, IL1RN, IL23A, IL6, MMP7, MRC1, NFE2L2, PDE4DIP, S100A8, SRXN1, STAB1, TNF, TXNRD1
